Gene lists read by software from the paper's tables and supplementary files (Rummagene). Names were converted to human gene symbols, whatever the organism studied; row order is not kept.

Genes (28): CTDSP2, AGAP2, TSFM, LRRC10, CPSF6, LYZ, FRS2, OS9, CYP27B1, YEATS4, SLC16A7, RAB3IP, LRIG3, B4GALNT1, EEF1AKMT3, PIP4K2C, MDM2, MARCHF9, CPM, CDK4, BEST3, CCT2, AVIL, TSPAN31, METTL1, ATP23, DTX3, ARHGEF25
Column: 41598_2022_Article_16455.nxml--Unnamed_0
Caption: that amplification leads to increased mRNA levels. Among the genes analyzed in the two 1**2**  Gene expression analysis of genes in amplified regionsTranscription start point12q14.1PIP4K2CDTX3ARHGEF25SLC26A10B4GALNT1OS9AGAP2TSPAN31CDK4MARCH9CYP27B1METTL1aMETTL21BTSFMAVILCTDSP2XRCC6BP1LRIG3SLC16A712q15MDM2CPMCPSF6LYZYEATS4FRS2 probe #1 FRS2 probe #227CCT2LRRC10aBEST3bRAB3IP

Genes (40): ARNT, ARID1A, ACSL3, ALK, BARD1, AFF3, BCL11A, ARHGEF12, ABI1, BCL2, ASXL1, AFF4, ARHGAP26, ALDH2, BAP1, AKAP9, AXIN2, ACSL6, ASPSCR1, ARID2, AKT1, BCL10, ABCA4, ATRX, ATM, ABCD1, AFF1, APC, BCL3, BCL7A, ATIC, ABL1, AKT2, ACKR3, BCL6, BCL11B, AMER1, ABL2, ARID1B, ARID5B
Column: 41598_2022_16455_MOESM2_ESM.xlsx-ST1_Cancer_genes-Supplemental_Table_1_Genes_analyzed_in_tumor_only_samples
Caption: of the Swedish cohort (n = 36) indicates that high expression levels of CDK4, CYP**2**  Supplementary Tables

Genes (40): BRD3, BRIP1, CCND1, CBFB, BMP4, BCR, CBFA2T3, CBLC, BUB1B, BLM, CBL, CASP8, CDC25A, BTK, CBLB, CCDC6, CAMTA1, CASP10, CD274, CCNE1, CCND3, BRCA1, CARS1, BIRC3, BCOR, CD74, KNL1, CANT1, CD79B, WDCP, CD79A, BCL9, CCND2, CARD11, CCNB1IP1, BRAF, BTG1, BMPR1A, BRD4, BRCA2
Column: 41598_2022_16455_MOESM2_ESM.xlsx-ST1_Cancer_genes-Unnamed_1
Caption: of the Swedish cohort (n = 36) indicates that high expression levels of CDK4, CYP**2**  Supplementary Tables

Genes (40): CHIC2, CRTC1, DDX10, CDKN2C, CEBPA, CREBBP, CLP1, CDX2, CNTRL, CLTCL1, COX6C, CYLD, CDK4, CHEK2, CNBP, CDKN1A, CDK12, CHCHD7, CRLF2, CRTC3, CREB3L2, CLTC, CREB1, DDIT3, DDB2, CDKN2A, CREB3L1, CIC, DAXX, CDC73, CIITA, CHN1, CDH1, CTNNB1, COL1A1, CDK6, CDH11, DDX5, CDKN1C, POU2AF3
Column: 41598_2022_16455_MOESM2_ESM.xlsx-ST1_Cancer_genes-Unnamed_2
Caption: of the Swedish cohort (n = 36) indicates that high expression levels of CDK4, CYP**2**  Supplementary Tables

Genes (39): ERCC5, ETV5, DNM2, DEK, ERCC2, EPCAM, ETV6, ERG, EP300, DDX6, ECT2L, EBF1, ELL, EML4, EWSR1, EPS15, EZH2, EZR, DUSP10, EXT1, DKC1, ERCC3, DICER1, EIF4A2, ELF4, ELANE, DIP2B, EIF3H, ETV1, ERBB2, ELK4, ETV4, ELN, ERCC1, DIS3L2, EXT2, ERCC4, DNMT3A, EGFR
Column: 41598_2022_16455_MOESM2_ESM.xlsx-ST1_Cancer_genes-Unnamed_3
Caption: of the Swedish cohort (n = 36) indicates that high expression levels of CDK4, CYP**2**  Supplementary Tables

Genes (40): FUBP1, FCGR2B, FGFR3, FLT3, FANCB, FOXL2, FGFR1, FLI1, FOXO3, FANCD2, FANCF, FIP1L1, FNBP1, CEP43, FOXO4, FBXW7, FANCE, FSTL3, FLNA, FOXP1, FANCI, FGFR2, FLCN, FRG1, FHIT, FANCM, FRG2, FEV, FANCC, FANCA, FUS, FANCL, FOXO1, ABRAXAS1, FH, FAP, TENT5C, FBXO11, FANCG, FCRL4
Column: 41598_2022_16455_MOESM2_ESM.xlsx-ST1_Cancer_genes-Unnamed_4
Caption: of the Swedish cohort (n = 36) indicates that high expression levels of CDK4, CYP**2**  Supplementary Tables

Genes (39): GNAS, HOXC11, GOLGA5, GOPC, HOXA11, HOXA9, HEY1, GATA3, GMPS, HRAS, GAR1, HMGA2, HSP90AA1, GREM1, GATA1, H4C9, HLF, GPHN, GATA2, HERPUD1, IDH1, GNAQ, HNRNPA2B1, HAX1, G6PC3, GNA11, HOXD11, GPC3, HOXB13, IDH2, HOXA13, GAS7, HSP90AB1, HOXC13, HOXD13, HOOK3, HIP1, HMGA1, H3-3A
Column: 41598_2022_16455_MOESM2_ESM.xlsx-ST1_Cancer_genes-Unnamed_5
Caption: of the Swedish cohort (n = 36) indicates that high expression levels of CDK4, CYP**2**  Supplementary Tables

Genes (40): IGF2R, IGL, ITK, LIFR, LAMA5, LHFPL6, IL21R, KTN1, JAZF1, KLF6, KIT, KRAS, KDM5A, KDR, JUN, IL7R, KMT2D, KAT6B, JAK1, KDM3B, JAK3, LCP1, KAT6A, IGK, IL6ST, KIAA1549, LCK, KIF5B, IGH, KDSR, IKZF1, KDM6A, KLK2, LASP1, JAK2, KDM5C, IRF4, IL2, KMT2A, KMT2C
Column: 41598_2022_16455_MOESM2_ESM.xlsx-ST1_Cancer_genes-Unnamed_6
Caption: of the Swedish cohort (n = 36) indicates that high expression levels of CDK4, CYP**2**  Supplementary Tables

Genes (38): MDM4, MLLT10, MLF1, MNX1, MITF, MSH2, MDM2, LPP, MAP2K4, MSH6, MECOM, MALT1, MRE11, MLH1, MAP2K2, AFDN, MAML2, MEN1, MLLT6, MPL, MRTFA, LMO1, MN1, MFN2, MAX, MLLT1, LMO2, MAD2L2, LYL1, MAFB, MED12, MAP2K1, LRIG3, MAF, MLLT3, MSI2, MLLT11, MET
Column: 41598_2022_16455_MOESM2_ESM.xlsx-ST1_Cancer_genes-Unnamed_7
Caption: of the Swedish cohort (n = 36) indicates that high expression levels of CDK4, CYP**2**  Supplementary Tables

Genes (40): NF2, NUP214, NFKB2, NOP10, NONO, MYCN, NACA, NIN, NUTM1, NDRG1, NTRK3, NFE2L2, MYD88, NPM1, NSD1, MTCP1, NUMA1, NF1, NCOA4, MUTYH, NFIB, NCKIPSD, NRAS, MYCL, NBN, MYB, NOTCH1, MSN, NHP2, NCOA2, MUC1, NCOA1, NR4A3, MYNN, NOTCH2, MYC, NTRK1, NPAT, NUP98, NKX2-1
Column: 41598_2022_16455_MOESM2_ESM.xlsx-ST1_Cancer_genes-Unnamed_8
Caption: of the Swedish cohort (n = 36) indicates that high expression levels of CDK4, CYP**2**  Supplementary Tables

Genes (40): OMD, PMS2, POLD3, OTX2, POT1, PIM1, P2RY8, PAX8, PMEL, PDCD1LG2, NUTM2A, PHF6, NUTM2B, PAX3, PHOX2B, PDGFRA, PINK1, PIK3CA, PBX1, PDGFRB, PDE4DIP, PER1, PDGFB, PCM1, POLD1, PAX7, PMS1, PALB2, PCSK7, POLE, PIK3R1, PAX5, PATZ1, NYNRIN, PALLD, PLAG1, OLIG2, PML, PICALM, PBRM1
Column: 41598_2022_16455_MOESM2_ESM.xlsx-ST1_Cancer_genes-Unnamed_9
Caption: of the Swedish cohort (n = 36) indicates that high expression levels of CDK4, CYP**2**  Supplementary Tables

Genes (40): RB1, RHOH, PTCH1, PRKAR1A, RAD51, RBM8A, POU2AF1, PRRX1, RAD50, PTEN, RECQL4, RABEP1, RMI2, PRDM1, RANBP17, PPM1D, RALGDS, PPARG, RBM15, REL, RAG2, PRCC, RAD51B, PSIP1, RARA, RAG1, RAF1, RET, PPP2R1A, PRDM16, RAD51D, RHBDF2, PTPN11, RAD51C, RHPN2, RAB27A, RAP1GDS1, RFWD3, POU5F1, PRF1
Column: 41598_2022_16455_MOESM2_ESM.xlsx-ST1_Cancer_genes-Unnamed_10
Caption: of the Swedish cohort (n = 36) indicates that high expression levels of CDK4, CYP**2**  Supplementary Tables

Genes (40): RNF213, RPL35A, SDHAF2, SHOC2, SFPQ, SLC34A2, RPL11, RUNX1, RPS19, SF3B1, SET, SH2B3, SH2D1A, SEPTIN5, SCG5, RPS7, ROS1, SLX4, SEPTIN6, SMAD4, SEPTIN9, RPL22, SMAD7, SDHD, SMARCA4, SHROOM2, RPN1, RTEL1, SDHC, RPS24, SCN9A, RPS17, SDHA, RPL5, SH3GL1, SDHB, SLC45A3, SBDS, SETD2, SDC4
Column: 41598_2022_16455_MOESM2_ESM.xlsx-ST1_Cancer_genes-Unnamed_11
Caption: of the Swedish cohort (n = 36) indicates that high expression levels of CDK4, CYP**2**  Supplementary Tables

Genes (39): SRSF2, TAF15, SSX4, SS18L1, SMARCB1, STXBP2, SMC1A, TCF12, TCF7L2, TERT, TCF7L1, SS18, SMO, TET1, TCL1A, TFRC, STK11, SRGAP3, TCF3, TAL2, TFPT, TET2, SNX29, SYK, SOX2, TFE3, SSX1, TFG, SPRED1, SRSF3, SPECC1, SSX2, SUZ12, TCEA1, SOS1, SUFU, STX11, TAL1, SOCS1
Column: 41598_2022_16455_MOESM2_ESM.xlsx-ST1_Cancer_genes-Unnamed_12
Caption: of the Swedish cohort (n = 36) indicates that high expression levels of CDK4, CYP**2**  Supplementary Tables

Genes (40): WRN, TGFBR1, U2AF1, TSHR, TINF2, TRIP11, TTL, TOP1, WAS, TLX3, TMEM127, WRAP53, TNFAIP3, TRIM33, TRIM24, TRG, TRD, TP53, TPM4, VHL, TYK2, TRB, TMPRSS2, TSC2, TPR, USP6, UNC13D, TNFRSF14, TPM3, NSD2, TRIM27, TRIM28, WIF1, TNFRSF17, TSC1, TLX1, UBE2T, THRAP3, TRA, TGFBR2
Column: 41598_2022_16455_MOESM2_ESM.xlsx-ST1_Cancer_genes-Unnamed_13
Caption: of the Swedish cohort (n = 36) indicates that high expression levels of CDK4, CYP**2**  Supplementary Tables

Genes (14): XRCC2, ZBTB16, ZMYM2, ZNF384, XPC, ZNF331, WWTR1, ZNF521, VTI1A, YWHAE, XPO1, ZRSR2, WT1, XPA
Column: 41598_2022_16455_MOESM2_ESM.xlsx-ST1_Cancer_genes-Unnamed_14
Caption: of the Swedish cohort (n = 36) indicates that high expression levels of CDK4, CYP**2**  Supplementary Tables

Genes (28): RAB3IP, CPSF6, AVIL, YEATS4, DTX3, LRRC10, MARCHF9, TSPAN31, CPM, ATP23, CTDSP2, SLC35E3, AGAP2, OS9, TSFM, CDK4, CCT2, LRIG3, CYP27B1, KIF5A, PIP4K2C, B4GALNT1, ARHGEF25, METTL1, MDM2, EEF1AKMT3, LYZ, SLC16A7
Column: 41598_2022_16455_MOESM2_ESM.xlsx-ST2_Kaplan-Meier-Unnamed_1
Caption: of the Swedish cohort (n = 36) indicates that high expression levels of CDK4, CYP**2**  Supplementary Tables

Genes (104): NDUFAF7, ATAD2B, SNX20, MYH2, LTBR, PCM1, GYPA, TRIM24, GRAMD1B, PDE1C, EYA2, CHEK2, LAMA5, NIN, CLDN6, AKAP8, NDRG1, NPHS1, NSD1, MYPN, ZNF184, CPT1A, TAF15, SIN3A, ELN, RTN1, TTC17, BLM, CBFB, SCN9A, NUP214, MICU3, ACIN1, POM121L2, MAST4, CCT6B, ZNF879, NFKB2, GPR142, MERTK, TNFAIP3, PATJ, FGFR3, OPHN1, FAM50B, MYH13, PIGQ, NCOA2, CEMIP, IGLL1, TSC2, RNF213, NOTCH1, PPEF1, TNF, EDEM3, DUOX1, STK32B, HOXC11, PKD1, ACO1, AFF2, ARNT, GLIS3, CFAP54, GAD1, ATRX, LRRC4B, TSBP1, AR, ROS1, FTMT, ABCA4, FRG1, ALAS2, INSR, ECT2L, BRCA2, CD274, KNL1, TRIP11, FSCN1, P2RY8, BRCA1, ZNF429, KTN1, ZNF845, CLTCL1, LRPPRC, MUC7, MGAM, TET2, GRIA3, KMT2D, KDM6A, TTN, PER1, ANAPC5, LIPN, SGK3, LRRK2, ARHGAP26, FGF4, PHF6
Column: 41598_2022_16455_MOESM2_ESM.xlsx-ST3_SNVs-Unnamed_11
Caption: of the Swedish cohort (n = 36) indicates that high expression levels of CDK4, CYP**2**  Supplementary Tables

Paper: PMC9300649
